Paper: PMC9714057
Gene lists read by software from the paper's tables and supplementary files (Rummagene). Names were converted to human gene symbols, whatever the organism studied; row order is not kept.

Column: 12864_2022_9036_MOESM4_ESM.xlsx-Table_S2-Unnamed_11
Caption: In Duroc within-breed metaGWAS, a total of 2**4**  Additional file 4: Table S2. Summary information of significant SNPs in four metaGWAS
Genes (24): SBF2 PACSIN1 ANKS1A KDSR RNF152 CCBE1 ALPK2 RELCH GRM4 VPS4B CDH20 ZC3HAV1 TBX18 COL21A1 SMIM40 CPAMD8 ZNF532 PHLPP1 FKBP5 TAF11 SNRPC NUDT3 BCL2 HMGA1

Column: 12864_2022_9036_MOESM7_ESM.xlsx-Table_S3_Sheet1-Additional_file_7_Table_S3_Sheet1_Annotation_of_candidate_genes_belongs_to_fat_regulation_biology_process_in_GO_and_KEGG
Caption: total 138 positional candidate genes via four external biological annotations (Table 4, Additional file **7**)  Additional file 7: Table S3 (Sheet1). Annotation of candidate genes belongs to fat regulation biology process in GO and KEGG. Table S3 (Sheet2). Annotation of candidate genes in pigQTLdb. Table S3 (Sheet3). Annotation of candidate genes in human NHGRI-EBI Catalog
Genes (16): ITPR3 KLF2 AKR1D1 FMC1 TBXAS1 NXNL1 RELCH CREB3L2 KCNN1 JAK3 B3GNT3 SLC27A1 PPARD IP6K3 MC4R B3GALT4

Column: 12864_2022_9036_MOESM7_ESM.xlsx-Table_S3_Sheet2-Additional_file_7_Table_S3_Sheet2_Annotation_of_candidate_genes_in_pigQTLdb
Genes (11): MC4R CCBE1 NT5E RELCH CREB3L2 ALPK2 RNF152 ITPR3 PHLPP1 CDH20 PPARD

Column: 12864_2022_9036_MOESM7_ESM.xlsx-Table_S3_Sheet3-Additional_file_7_Table_S3_Sheet3_Annotation_of_candidate_genes_in_human_NHGRI-EBI_Catalog
Genes (28): SNRPC GRP BLTP3A TEAD3 CYB5R4 GRM4 PHLPP1 RELCH LEMD2 NUDT3 CEP162 ITPR3 ILRUN PACSIN1 TULP1 SEC11C SCUBE3 PPARD MC4R TCP11 KCNQ5 MAST3 TRIM24 KDM7A ZC3HAV1 ANKS1A SPDEF FKBP5
